Paper: PMC8362887
Source: Rummagene, which extracts columns of genes from supplementary tables. Genes are given as human symbols even where the study used another organism, and not in the table's order.

Column: Data_Sheet_1.DOC-0-Gene
Caption: quality control of the samples was assessed by boxplots and principal component analysis (PCA) (**Supplementary Figure 1**)  Click here for additional data file
Genes (10): REST, INSM1, ASCL1, FBLN2, SNAP25, APEH, NUF2, PTP4A3, RFC4, NRCAM

Column: Data_Sheet_1.DOC-5-Gene_symbol
Caption: quality control of the samples was assessed by boxplots and principal component analysis (PCA) (**Supplementary Figure 1**)  Click here for additional data file
Genes (39): STMN1, CDC25B, PIMREG, KLF5, DEPDC1B, TMPO, TUBA1A, ETV5, ATAD2, UHRF1, FOXM1, NUF2, ASCL1, CTTN, BRIP1, KIF11, NUSAP1, INSM1, NEK2, FANCI, CBX5, SNAP25, CDH2, NRCAM, CCNA1, DCX, NCAPG2, CENPF, ZWINT, CBX1, NFIB, BIRC5, SKA1, SPAG5, DTL, TUBB2B, CCNE2, CENPM, FBXO5
